Source: Rummagene, which extracts columns of genes from supplementary tables. Genes are given as human symbols even where the study used another organism, and not in the table's order.

Genes (5): HIBCH ALDH18A1 MSMB BCKDHA G6PD
Column: 12870_2020_Article_2281.nxml--Name
Caption: which indicated that the RNA-Seq data was reliable. The transcriptome sequences were assembled into 3**5**  Genes involved in proline, glutathione, and flavonoid in response to low temperatureallBHIBCHBCKDHAgdhAP5CSPAO2/3/4PRPSG6PD

Paper: PMC7031921
